Paper: PMC7101437
Source: Rummagene, which extracts columns of genes from supplementary tables. Genes are given as human symbols even where the study used another organism, and not in the table's order.

Column: 41598_2020_62637_MOESM5_ESM.xlsx-GO_Molecular_Function_2018_PC1-Unnamed_8
Caption: Supplementary Table S4
Genes (51): AGFG1, ARHGDIB, ARPC2, ATP5MC2, ATP6V0E1, CALM1, CCT5, CELF1, CHTOP, CLTA, CLTC, CNBP, CNOT7, CRKL, CYB5B, DAD1, DDX6, DENND4B, EIF3H, ETFA, GSTK1, HDAC1, IGBP1, IL16, KARS1, KHDRBS1, LGALS8, LYPLA1, MBD4, MDH2, MDM4, MRPS27, NBR1, NDFIP1, PAFAH1B2, PLEKHB2, PPP6C, PRKAA1, PSMA7, PTGES3, RPS19, SNU13, SPG7, TENT4B, TERF2IP, TMED10, UBE2I, VPS35, WDR82, YKT6, YTHDF2

Column: 41598_2020_62637_MOESM5_ESM.xlsx-GO_Molecular_Function_2018_PC2-Unnamed_8
Caption: Supplementary Table S4
Genes (39): ACYP2, APLF, BICD1, BMPR1A, CAMTA1, CLYBL, DDX10, DGKH, DPH6, EML5, ERC1, FAF1, FER, FGGY, FUT8, GATB, HECTD4, HHAT, HIBADH, IFT74, MAP4K3, MIPEP, NUBPL, PHLPP1, POLR3B, PRIM2, PRKCI, SIL1, SLC16A10, SLC2A13, SNUPN, SNX9, ST3GAL3, SUPT3H, TBC1D5, USP37, ZHX3, ZNF532, ZNF675

Column: 41598_2020_62637_MOESM5_ESM.xlsx-GO_Cellular_Component_2018_PC2-Unnamed_8
Caption: Supplementary Table S4
Genes (22): AEBP2, APLF, BBS9, BICD1, BMPR1A, CHCHD6, ERC1, FAF1, FER, MDN1, MMS22L, PATJ, PEAK1, POLR3B, PRIM2, SLC2A13, SLC38A9, SNX9, SUPT3H, TBC1D5, TLK2, TMEM135

Column: 41598_2020_62637_MOESM5_ESM.xlsx-GO_Molecular_Function_2018_DEG-Unnamed_8
Caption: Supplementary Table S4
Genes (29): ADSS2, AKAIN1, ALOX5, ARPC4, CCDC47, CLK2, DCTN1, DDX24, GPR15, GTPBP6, IGLL1, LILRB1, LONRF2, PBX2, PHF1, PHRF1, PNPO, RNASET2, RNF31, RRS1, SLC6A15, SMARCB1, SRSF1, SULT1E1, TIMM23B, TRIM27, VPS52, YWHAE, ZNHIT3

Column: 41598_2020_62637_MOESM2_ESM.xlsx-Principal_component_1-gene_name
Caption: Supplementary Table S1
Genes (100): AGFG1, ANAPC5, ARHGDIB, ARPC2, ATP5MC2, ATP6V0E1, C14orf119, C3orf38, CALM1, CALM3, CBX6, CCT3, CCT5, CCT7, CELF1, CHTOP, CLTA, CLTC, CNBP, CNOT7, COMMD7, CRKL, CYB5B, DAD1, DDX6, DENND4B, EEF2, EIF3H, ETFA, FYRD1, GSTK1, H2AZ2, HDAC1, HECA, HNRNPD, HNRNPUL1, IGBP1, IL16, IMP3, KARS1, KHDRBS1, LGALS8, LPXN, LYPLA1, MAPK1IP1L, MBD4, MDH2, MDM4, MFF, MRPS27, MTCH1, N4BP2L2, NBR1, NDFIP1, NEK9, NONO, OSTM1, PAFAH1B2, PLEKHB2, POLE3, PPP6C, PRKAA1, PSMA7, PSMD13, PSMD7, PTDSS1, PTGES3, RBM5, RBM8A, RPS19, SAP18, SEC13, SEPTIN9, SETD5, SH3BGRL, SNU13, SPG7, SSR1, STRAP, SURF4, TCP1, TENT4B, TERF2IP, TMED10, TMEM179B, TMEM248, TMEM87A, TSG101, TUG1, UBE2D2, UBE2D3, UBE2I, UBE2Q1, USP39, VDAC3, VPS35, WDR82, YKT6, YTHDF2, ZBTB44

Column: 41598_2020_62637_MOESM2_ESM.xlsx-Principal_component_2-gene_name
Caption: Supplementary Table S1
Genes (91): ACYP2, ADAMTS17, AEBP2, AHCYL2, AOPEP, APLF, ARHGAP10, ARMH4, AVEN, BBS9, BICD1, BMPR1A, CAMTA1, CCDC138, CCDC30, CDHR3, CDIN1, CEP128, CEP89, CHCHD6, CLYBL, CSTPP1, DDX10, DEPDC5, DGKH, DIAPH2, DMXL1, DNAAF9, DPH6, EHBP1, EML5, ERC1, EXOC6B, FAF1, FAM168A, FANCM, FER, FGGY, FUT8, GATB, GSE1, HECTD4, HHAT, HIBADH, IFT43, IFT74, KIAA1328, MAP4K3, MDN1, MIPEP, MMS22L, NDUFAF2, NDUFAF6, NUBPL, PATJ, PCCA, PDSS2, PEAK1, PHLPP1, POLR3B, PRIM2, PRKCI, RALGPS1, SCAPER, SIL1, SLC16A10, SLC25A26, SLC2A13, SLC38A9, SNUPN, SNX9, ST3GAL3, ST7L, SUPT3H, TANC2, TANGO6, TBC1D5, TLK2, TMEM117, TMEM135, TTC27, TTLL11, TTLL5, ULK4, USP37, VWA8, WDPCP, ZHX3, ZNF280D, ZNF532, ZNF675

Column: 41598_2020_62637_MOESM2_ESM.xlsx-Principal_component_3-gene_name
Caption: Supplementary Table S1
Genes (83): ADAMTSL1, ADGRL3, AKAP11, ALK, ANKS1B, CACNA2D1, CACNB2, CCNT2, CDH1, CDH12, CDH18, CLINT1, CNTN5, CNTNAP2, CNTNAP5, COL25A1, CSMD1, CTNND2, CUL3, CYTH1, DCC, DPP10, ELF1, EPHA6, ESRRG, EYS, FMN2, GAREM1, GIPC2, GPC5, GPC6, GRM7, GSG1, HERC1, HS3ST5, IKZF1, INPP4A, KCNB2, KCNJ6, KIAA1217, LEMD3, LRP1B, LRRC4C, LSAMP, MAGI1, MDGA2, NFIB, NKAIN2, NKAIN3, NLGN1, NRG3, NTM, OPCML, PARD3, PCDH15, PCDH7, PIEZO2, PLCH1, PTPRD, RASA3, RHOH, RIPOR3, ROBO2, SGCZ, SLFN12L, SLFN5, SOX6, SPTBN4, SYT16, TENM3, TES, TMC5, TMEM131, TPR, TRPM3, TULP2, UBAC2, UNC5D, USP25, VPS13C, ZFPM2, ZNF385D, ZNF98
